Source: Rummagene, which extracts columns of genes from supplementary tables. Genes are given as human symbols even where the study used another organism, and not in the table's order.

Genes (19): ATP5MF ATP6V1G2 CKMT1A FXYD6-FXYD2 HSPA1A KCND3 KIF3C LOC102724023 MCTS2 NME2 ORMDL2 PALM2AKAP2 PPP2CB RAC2 SLC2A14 SYNJ2BP-COX16 UBE2NL USP12 WARS1
Column: media-1.xlsx-Sig_Up-2

Genes (637): AARS2 AASS ABCE1 ACAA2 ACACA ACADM ACTB ACTG1 ACTN1 ACTN4 ADH5 ADRM1 ADSL AFAP1 AGPAT1 AHCY ALDH18A1 ALDH7A1 ALK ALYREF ANP32A ANXA5 AP3B1 APEX1 API5 APRT ARCN1 ARMCX3 ASNS ATIC ATPAF2 ATXN10 BAG6 BAX BCAT1 BCLAF1 BLMH BRSK1 BUB3 BZW1 BZW2 CALU CAP2 CAPRIN1 CARM1 CASP3 CBX3 CBX5 CCAR1 CCAR2 CCDC47 CD276 CDC42 CDC5L CELF5 CENPV CHGA CHMP2A CIRBP CLIC4 CLNS1A CLPX CMIP CNN3 CNOT1 CNTFR CNTN2 COLGALT1 COPA COPB1 COPB2 COPE COPG1 COPG2 COPS7B COPZ1 CORO1C CPE CPSF6 CPSF7 CPVL CRABP1 CRYM CSDE1 CSE1L CSNK1A1 CSNK2A2 CSNK2B CSTF1 CTBP2 CTNNBL1 CTNND1 CTPS1 CTTNBP2 CUTA CYB5B CYP51A1 DAD1 DBN1 DCAKD DCTN6 DDB1 DDOST DDX17 DDX24 DDX3X DDX42 DDX5 DDX6 DERL1 DHCR24 DHX15 DHX29 DHX30 DHX36 DHX9 DKC1 DNAJA1 DOCK3 DPM1 DRG1 DYNC1H1 DYNLT1 EEF2 EFTUD2 EIF2A EIF2S1 EIF2S2 EIF3A EIF3B EIF3D EIF3E EIF3F EIF3H EIF3I EIF3J EIF3K EIF3L EIF3M EIF4A1 EIF4A3 EIF4G2 EIF5B ELAVL1 ELAVL2 ELAVL3 ELAVL4 ELMOD2 EMC2 EMC7 EPB41 ERGIC1 ERH ERLIN2 ERP44 ESYT1 ETF1 EWSR1 EXD2 FAM3C FBL FBLL1 FDFT1 FERMT2 FHL1 FKBP8 FKBP9 FLAD1 FLNA FLNC FNBP1L FSCN1 FUBP1 FUS FXR1 G3BP1 G3BP2 G6PD GALNT1 GALNT2 GANAB GARS1 GART GATB GCDH GCN1 GFPT1 GLG1 GLIPR2 GLS GLYR1 GMPS GNPDA1 GNS GOLGA2 GPC2 GRIP1 GRSF1 GSTP1 GTF2I H1-10 H1-4 H1-5 H3-7 H4C5 HACL2 HARS2 HDHD5 HMGB3 HMGCS1 HNRNPA0 HNRNPA2B1 HNRNPA3 HNRNPAB HNRNPD HNRNPDL HNRNPF HNRNPH1 HNRNPH2 HNRNPH3 HNRNPK HNRNPL HNRNPLL HNRNPM HNRNPR HNRNPU HNRNPUL1 HP1BP3 HSPA5 HSPBP1 HUWE1 HYOU1 IGF2BP1 IGF2BP2 IGF2BP3 ILF2 ILF3 IMPDH2 IPO5 IPO9 ISLR2 ITGAV ITGB1 JUP KARS1 KCTD12 KHDRBS1 KHSRP KIF5B KIF5C KLC2 KPNA2 KPNB1 KRT18 LAMB1 LAMC1 LAMP1 LAMP2 LAP3 LARS1 LBR LIN28B LMAN2 LMNB1 LONP1 LPCAT1 LRP1 LRRC59 LSM3 LTA4H MACF1 MAGED2 MAPK8 MAT2A MATR3 MCCC2 MFGE8 MIA3 MICAL1 MINPP1 MLEC MMS19 MOGS MPST MRAS MRPS7 MTA2 MTHFD1 MTHFD1L MYEF2 MYH10 MYH9 MYL6 MYO1B MYO1C MYO6 NAA15 NACA NAP1L1 NAP1L4 NASP NCALD NCBP1 NCLN NCOA5 NCSTN NDUFAF3 NDUFAF4 NECAB2 NEDD4L NES NLN NOLC1 NONO NOP56 NOP58 NOVA1 NOVA2 NPM1 NSDHL NT5DC2 NUBP2 NUCB1 NUCLEOLIN NUDT16L1 NUDT21 NUDT5 NUP155 NUP205 NUP62 NUP93 NXF1 NXN OSBPL5 OSBPL8 OXSR1 P2RX3 P4HB PA2G4 PABPN1 PAICS PAPSS1 PARP1 PBRM1 PCBP1 PCBP2 PCK2 PCLO PDCD6 PDE2A PDIA3 PDIA4 PDIA6 PDK1 PFAS PFN1 PGRMC2 PHGDH PIK3R1 PIP4P2 PITPNM2 PKM PLBD2 PLCG1 PLEKHA5 PLOD3 PMPCA PMPCB PNN PNPT1 POLDIP2 POLR2E PPAT PPIH PPM1G PPP1CA PPP1R12A PRDX1 PRDX4 PRKCI PRKD1 PRKDC PRMT1 PRMT5 PRPF19 PRPF31 PRPF6 PRPF8 PSAT1 PSIP1 PSMC1 PSMC2 PSMC3 PSMC4 PSMC6 PSMD1 PSMD11 PSMD12 PSMD13 PSMD14 PSMD2 PSMD3 PSMD6 PSMD7 PSMD8 PSME3 PSPC1 PTBP1 PTBP2 PUF60 PUS1 PYCR1 RABL6 RACK1 RAD23B RAE1 RALY RAN RANBP1 RANGAP1 RAP2B RBBP4 RBM14 RBM17 RBM25 RBM39 RBM8A RBMX RCC2 REPS1 RHOT2 RNMT RNPS1 RO60 RPL10 RPL10A RPL11 RPL12 RPL13 RPL14 RPL15 RPL18 RPL18A RPL19 RPL21 RPL23 RPL23A RPL24 RPL27 RPL27A RPL28 RPL3 RPL30 RPL31 RPL32 RPL34 RPL35 RPL4 RPL5 RPL6 RPL7 RPL7A RPL8 RPN1 RPN2 RPS11 RPS12 RPS13 RPS14 RPS15A RPS16 RPS18 RPS2 RPS20 RPS23 RPS24 RPS25 RPS3 RPS3A RPS5 RPS6 RPS7 RPS8 RPS9 RPSA RRM1 RSL1D1 RTN4RL2 RUFY2 RUVBL1 RUVBL2 SAFB SBDS SCARB2 SCD SEC11A SEC13 SEC23IP SEC24A SEC31A SEC61A1 SEC61B SEC63 SEH1L SEPTIN2 SEPTIN9 SERPINH1 SF1 SF3A1 SF3A2 SF3A3 SF3B1 SF3B2 SF3B3 SF3B4 SFPQ SGPL1 SHMT2 SHOC2 SLC16A1 SLC25A24 SLC2A1 SMARCA4 SMARCA5 SMARCB1 SMARCC2 SMCHD1 SMU1 SNRNP200 SNRNP40 SNRNP70 SNRPA SNRPA1 SNRPB2 SNRPD1 SNRPD2 SNRPD3 SNRPE SNW1 SNX5 SPCS2 SPCS3 SRM SRP14 SRP19 SRP9 SRPRB SRSF1 SRSF10 SRSF2 SRSF3 SRSF7 SSB SSR1 SSR4 SSRP1 STAU1 STRIP1 STT3A STT3B STX7 SUB1 SUGP2 SUPT16H SURF1 SYNCRIP TAGLN3 TALDO1 TARDBP TARS1 TCAF1 TCERG1 TDRKH TEX10 TF TFAM TFRC THNSL1 THRAP3 TIAL1 TIMM50 TIMMDC1 TMCO1 TMED10 TMED2 TMED4 TMED9 TMEM132A TMEM169 TMEM33 TMEM43 TMEM97 TMPO TMX1 TMX2 TNFRSF10B TNPO1 TOMM22 TOMM40 TOP1 TOP2B TOR1AIP1 TP53I11 TPM3 TPM4 TPP2 TRA2A TRA2B TRIM28 TRIM4 TRIP12 TSLIG3A TTLL12 TUSC3 TWF1 TXNDC5 TXNDC9 U2AF2 UBR4 UGGT1 UMPS UPF1 USP7 UTS2 VANGL2 VCL VTI1B WASHC5 WBP11 WDR18 XPO1 XRCC5 XRCC6 YBX1 YTHDF2 ZNF207 ZNF512
Column: media-1.xlsx-Sig_Down-gene

Genes (692): AARS2 AASS ABCE1 ACAA2 ACACA ACADM ACTB ACTG1 ACTN1 ACTN4 ADH5 ADRM1 ADSL AFAP1 AGPAT1 AHCY ALDH18A1 ALDH7A1 ALK ALYREF ANP32A ANXA5 AP3B1 APEX1 API5 APRT ARCN1 ARMCX3 ASNS ATIC ATPAF2 ATXN10 BAG6 BAX BCAT1 BCLAF1 BLMH BRSK1 BUB3 BZW1 BZW2 CALU CAP2 CAPRIN1 CARM1 CASP3 CBX3 CBX5 CCAR1 CCAR2 CCDC47 CD276 CDC42 CDC5L CELF5 CENPV CENPVL2 CHGA CHMP2A CIRBP CLIC4 CLNS1A CLPX CMIP CNN3 CNOT1 CNTFR CNTN2 COLGALT1 COPA COPB1 COPB2 COPE COPG1 COPG2 COPS7B COPZ1 CORO1C CORO7-PAM16 CPE CPSF6 CPSF7 CPVL CRABP1 CRYM CSDE1 CSE1L CSNK1A1 CSNK1D CSNK2A2 CSNK2B CSTF1 CTBP2 CTNNBL1 CTNND1 CTPS1 CTTNBP2 CUTA CYB5B CYP51A1 DAD1 DBN1 DCAKD DCTN6 DDB1 DDOST DDX17 DDX24 DDX39B DDX3X DDX42 DDX5 DDX6 DERL1 DHCR24 DHX15 DHX29 DHX30 DHX36 DHX9 DKC1 DNAJA1 DNAJB11 DOCK3 DPM1 DRG1 DYNC1H1 DYNLT1 EEF2 EFTUD2 EIF2A EIF2S1 EIF2S2 EIF2S3 EIF3A EIF3B EIF3C EIF3D EIF3E EIF3F EIF3H EIF3I EIF3J EIF3K EIF3L EIF3M EIF4A1 EIF4A3 EIF4G2 EIF5A EIF5B EIF6 ELAVL1 ELAVL2 ELAVL3 ELAVL4 ELMOD2 EMC2 EMC7 EPB41 ERGIC1 ERH ERLIN2 ERP44 ESYT1 ETF1 EWSR1 EXD2 FAM3C FBL FBLL1 FDFT1 FERMT2 FHL1 FKBP8 FKBP9 FLAD1 FLNA FLNC FNBP1L FSCN1 FUBP1 FUS FXR1 G3BP1 G3BP2 G6PD GALNT1 GALNT2 GANAB GARS1 GART GATB GCDH GCN1 GFPT1 GLG1 GLIPR2 GLS GLYR1 GMPS GNPDA1 GNS GOLGA2 GPC2 GRIP1 GRSF1 GSTP1 GTF2I H1-10 H1-4 H1-5 H2AC6 H2AX H2AZ2 H2BC15 H2BC21 H3-3B H3-7 H4C5 HACL2 HARS1 HARS2 HDAC2 HDHD5 HMGB1 HMGB3 HMGCS1 HNRNPA0 HNRNPA1 HNRNPA2B1 HNRNPA3 HNRNPAB HNRNPC HNRNPD HNRNPDL HNRNPF HNRNPH1 HNRNPH2 HNRNPH3 HNRNPK HNRNPL HNRNPLL HNRNPM HNRNPR HNRNPU HNRNPUL1 HNRNPUL2 HP1BP3 HPCAL1 HSPA5 HSPBP1 HUWE1 HYOU1 IGF2BP1 IGF2BP2 IGF2BP3 ILF2 ILF3 IMPDH2 IPO5 IPO9 ISLR2 ITGAV ITGB1 JUP KARS1 KCTD12 KHDRBS1 KHSRP KIF5B KIF5C KLC1 KLC2 KPNA1 KPNA2 KPNB1 KRT18 LAMB1 LAMC1 LAMP1 LAMP2 LAP3 LARS1 LBR LIN28B LMAN2 LMNB1 LOC102724594 LONP1 LPCAT1 LRP1 LRRC59 LSM3 LTA4H MACF1 MACROH2A1 MACROH2A2 MAGED2 MAPK8 MAT2A MATR3 MCCC2 MFGE8 MIA3 MICAL1 MINPP1 MLEC MMS19 MOB1A MOGS MPST MRAS MRPS7 MTA2 MTHFD1 MTHFD1L MYEF2 MYH10 MYH9 MYL12A MYL6 MYO1B MYO1C MYO6 NAA15 NACA NAP1L1 NAP1L4 NASP NCALD NCBP1 NCLN NCOA5 NCSTN NDUFAF3 NDUFAF4 NECAB2 NEDD4L NES NLN NOLC1 NOMO3 NONO NOP56 NOP58 NOVA1 NOVA2 NPM1 NSDHL NT5DC2 NUBP2 NUCB1 NUCLEOLIN NUDT16L1 NUDT21 NUDT5 NUP155 NUP205 NUP62 NUP93 NXF1 NXN ONECUT3 OSBPL5 OSBPL8 OXSR1 P2RX3 P4HB PA2G4 PABPC1 PABPN1 PAICS PAPSS1 PARP1 PBRM1 PCBP1 PCBP2 PCK2 PCLO PDCD6 PDE2A PDIA3 PDIA4 PDIA6 PDK1 PFAS PFN1 PGRMC2 PHGDH PIK3R1 PIP4P2 PITPNM2 PKM PLBD2 PLCG1 PLEKHA5 PLOD3 PMPCA PMPCB PNN PNPT1 POLDIP2 POLR2E PPAT PPIH PPM1G PPP1CA PPP1R12A PRDX1 PRDX4 PRKCI PRKD1 PRKDC PRMT1 PRMT5 PRPF19 PRPF31 PRPF6 PRPF8 PSAT1 PSIP1 PSMC1 PSMC2 PSMC3 PSMC4 PSMC6 PSMD1 PSMD11 PSMD12 PSMD13 PSMD14 PSMD2 PSMD3 PSMD6 PSMD7 PSMD8 PSME3 PSPC1 PTBP1 PTBP2 PTGES3L-AARSD1 PUF60 PUS1 PYCR1 PYCR2 RABL6 RACK1 RAD23B RAE1 RALY RAN RANBP1 RANGAP1 RAP2B RAP2C RBBP4 RBFOX2 RBM14 RBM17 RBM25 RBM39 RBM4 RBM8A RBMX RCC2 REPS1 RHOT2 RNMT RNPS1 RO60 RPL10 RPL10A RPL11 RPL12 RPL13 RPL13A RPL14 RPL15 RPL17 RPL18 RPL18A RPL19 RPL21 RPL22 RPL23 RPL23A RPL24 RPL26 RPL27 RPL27A RPL28 RPL3 RPL30 RPL31 RPL32 RPL34 RPL35 RPL4 RPL5 RPL6 RPL7 RPL7A RPL8 RPLP0 RPN1 RPN2 RPS11 RPS12 RPS13 RPS14 RPS15A RPS16 RPS18 RPS2 RPS20 RPS23 RPS24 RPS25 RPS26 RPS3 RPS3A RPS4X RPS5 RPS6 RPS7 RPS8 RPS9 RPSA RRM1 RSL1D1 RTN4RL2 RUFY2 RUVBL1 RUVBL2 SAFB SARNP SARS1 SBDS SCARB2 SCD SEC11A SEC13 SEC23IP SEC24A SEC31A SEC61A1 SEC61B SEC63 SEH1L SEPTIN2 SEPTIN9 SERPINH1 SET SF1 SF3A1 SF3A2 SF3A3 SF3B1 SF3B2 SF3B3 SF3B4 SFPQ SGPL1 SHMT2 SHOC2 SLC16A1 SLC25A24 SLC2A1 SMARCA4 SMARCA5 SMARCB1 SMARCC2 SMCHD1 SMU1 SNRNP200 SNRNP40 SNRNP70 SNRPA SNRPA1 SNRPB2 SNRPD1 SNRPD2 SNRPD3 SNRPE SNW1 SNX5 SPCS2 SPCS3 SRM SRP14 SRP19 SRP9 SRPRB SRSF1 SRSF10 SRSF2 SRSF3 SRSF6 SRSF7 SSB SSR1 SSR4 SSRP1 STAU1 STRIP1 STT3A STT3B STX7 SUB1 SUGP2 SUMO1 SUMO3 SUPT16H SURF1 SYNCRIP TAGLN3 TALDO1 TARDBP TARS1 TCAF1 TCERG1 TDRKH TEX10 TF TFAM TFRC THNSL1 THRAP3 TIAL1 TIMM23 TIMM50 TIMMDC1 TMCO1 TMED10 TMED2 TMED4 TMED7-TICAM2 TMED9 TMEM132A TMEM169 TMEM33 TMEM43 TMEM97 TMPO TMX1 TMX2 TNFRSF10B TNPO1 TOMM22 TOMM40 TOP1 TOP2B TOR1AIP1 TP53I11 TPM3 TPM4 TPP2 TRA2A TRA2B TRIM28 TRIM4 TRIM6 TRIP12 TSLIG3A TTLL12 TUSC3 TWF1 TXNDC5 TXNDC9 U2AF2 UBB UBR4 UGGT1 UMPS UPF1 USP7 UTS2 VANGL2 VARS1 VCL VTI1B WASHC5 WBP11 WDR18 XPO1 XRCC5 XRCC6 YBX1 YTHDF2 ZNF207 ZNF512
Column: media-1.xlsx-Sig_Down-1

Genes (44): AARSD1 BCL2L2 CENPVL1 CNPY2 CORO7 CSNK1E DDX39A EEF1A1 EIF2S3B EIF3CL EIF5AL1 FIP1L1 H2AC1 H2AC25 H2AZ1 H2BC14 H2BC3 H3-3A HARS1 HDAC1 HNRNPA1L2 HNRNPCL4 HPCA KPNA5 MACROH2A1 MACROH2A2 MOB1B MYL12B NOMO1 ONECUT2 PABPC3 RAP2A RBFOX1 RBM4B RPL9 RPS27A RPS4Y2 SETSIP SUMO2 TICAM2 TIMM23B TRIM6-TRIM34 U2AF1 VARS1
Column: media-1.xlsx-Sig_Down-2

Genes (15): CENPVL3 H2AC4 H2AZ2 H2BC17 H2BC9 H3-4 HNRNPA1L3 HNRNPCL2 MYL9 NOMO2 ONECUT1 RBFOX3 SUMO4 TMED7 UBC
Column: media-1.xlsx-Sig_Down-3

Genes (5): H2BC11 H2BC18 H3C4 HNRNPCL1 UBA52
Column: media-1.xlsx-Sig_Down-4

Genes (2443): AAK1 AARS2 AASDHPPT AASS ABAT ABCB7 ABCD3 ABCE1 ABCF3 ABHD10 ABHD12 ABHD16A ABI1 ABI2 ABLIM1 ABRAXAS2 ACAA1 ACAA2 ACACA ACAD8 ACAD9 ACADM ACADSB ACADVL ACAT1 ACAT2 ACBD3 ACBD6 ACHE ACLY ACO1 ACO2 ACOT13 ACOT7 ACOT9 ACOX1 ACOX3 ACP1 ACP2 ACSL1 ACSL3 ACSL4 ACSS2 ACTB ACTBL2 ACTC1 ACTG1 ACTN1 ACTN4 ACTR10 ACTR1A ACTR2 ACTR3 ADAM22 ADAR ADD1 ADD2 ADD3 ADGRG1 ADGRL3 ADH5 ADPGK ADRM1 ADSL ADSS2 AFAP1 AFDN AFG3L2 AGAP1 AGAP3 AGFG1 AGK AGL AGPAT1 AGPS AGTPBP1 AHCY AHCYL1 AHSA1 AIFM1 AIMP1 AIMP2 AIP AK1 AK2 AK3 AKAP12 AKR1A1 AKR1B1 AKR1C1 AKR1C2 AKR1D1 AKR7A2 ALAD ALCAM ALDH18A1 ALDH1A1 ALDH1B1 ALDH1L1 ALDH2 ALDH3A2 ALDH4A1 ALDH5A1 ALDH6A1 ALDH7A1 ALDH9A1 ALDOA ALDOC ALG5 ALK ALYREF AMPD2 AMPH ANK1 ANK2 ANK3 ANKFY1 ANP32A ANXA2 ANXA5 ANXA6 ANXA7 AP1B1 AP1G1 AP1M1 AP1S2 AP2A1 AP2A2 AP2B1 AP2M1 AP2S1 AP3B1 AP3B2 AP3D1 AP3M1 AP3S1 APBA1 APBB1 APEH APEX1 API5 APLP2 APMAP APOO APP APPL1 APRT ARCN1 ARF1 ARF4 ARF5 ARF6 ARFGEF1 ARFIP2 ARG2 ARGLU1 ARHGAP1 ARHGAP23 ARHGDIA ARHGEF2 ARHGEF7 ARL1 ARL10 ARL2 ARL3 ARL6IP5 ARL8A ARL8B ARMC1 ARMC10 ARMC8 ARMCX1 ARMCX3 ARPC2 ARPC3 ARPC5 ARPC5L ARRB1 ARSA ARSB ARVCF ASAH1 ASAP1 ASMTL ASNS ASRGL1 ASS1 ATAD1 ATAD3A ATAT1 ATCAY ATG3 ATG4B ATIC ATL1 ATL2 ATP1A1 ATP1A3 ATP1B1 ATP1B3 ATP2A2 ATP2B1 ATP2B4 ATP2C1 ATP5F1A ATP5F1B ATP5F1C ATP5F1D ATP5ME ATP5MG ATP5MJ ATP5MK ATP5PB ATP5PD ATP5PO ATP6AP1 ATP6V0A1 ATP6V0C ATP6V0D1 ATP6V1A ATP6V1B2 ATP6V1C1 ATP6V1D ATP6V1E1 ATP6V1F ATP6V1G1 ATP6V1H ATP8A1 ATPAF1 ATPAF2 ATRIP ATXN10 ATXN2L AUH AVL9 AXDND1 B3GAT3 B4GAT1 BAG6 BAIAP2 BASP1 BAX BCAM BCAP31 BCAT1 BCAT2 BCL2L1 BCL2L13 BCLAF1 BCR BCS1L BDNF BECN1 BHMT BIN1 BLMH BLVRA BNIP1 BPGM BPHL BPNT1 BRAF BRSK1 BSCL2 BSG BUB3 BZW1 BZW2 C1QBP C2CD2L C2CD4C C2CD5 CAB39 CACNA2D1 CACNA2D2 CACNA2D3 CACNB1 CACYBP CADM1 CADM2 CADM3 CADM4 CADPS CALB1 CALM3 CALR CALU CAMK2B CAMK2D CAMK2G CAMKV CAMLG CAMSAP1 CAMSAP2 CAMSAP3 CAND1 CANX CAP1 CAP2 CAPN1 CAPN2 CAPN5 CAPNS1 CAPRIN1 CAPZA1 CAPZA2 CAPZB CARHSP1 CARM1 CARS1 CARS2 CASK CASP3 CAT CBARP CBL CBR1 CBX3 CBX5 CCAR1 CCAR2 CCDC175 CCDC47 CCDC51 CCDC6 CCT2 CCT3 CCT4 CCT5 CCT6A CCT6B CCT7 CCT8 CD200 CD276 CD36 CD47 CD63 CD81 CD99L2 CDC37 CDC42 CDC42BPB CDC50A CDC5L CDH2 CDH8 CDIPT CDK5 CDS2 CDV3 CELF5 CEND1 CENPV CENPVL2 CEP170 CFL1 CFL2 CHAT CHCHD3 CHCHD6 CHGA CHML CHMP1A CHMP2A CHP1 CIAO2B CIAPIN1 CIRBP CISD1 CISD2 CKAP4 CKAP5 CKB CKMT1B CLASP1 CLASP2 CLCN6 CLIC1 CLIC4 CLINT1 CLIP1 CLIP2 CLNS1A CLPB CLPP CLPX CLTA CLTB CLTC CLVS2 CMAS CMIP CMPK1 CNDP2 CNN3 CNOT1 CNOT12 CNP CNRIP1 CNTF CNTFR CNTN1 CNTN2 CNTNAP1 CNTNAP2 CNTNAP5 COA7 COL6A1 COLGALT1 COMMD3 COMMD7 COPA COPB1 COPB2 COPE COPG1 COPG2 COPS2 COPS3 COPS4 COPS5 COPS6 COPS7A COPS7B COPZ1 COQ9 CORO1A CORO1B CORO1C CORO2A CORO2B COTL1 COX17 COX20 COX4I1 COX5A COX5B COX7A2 CPD CPE CPNE1 CPNE3 CPOX CPSF6 CPSF7 CPT2 CPVL CRABP1 CRIP2 CRK CRKL CRMP1 CROCC CRTAC1 CRYM CRYZ CRYZL1 CS CSDE1 CSE1L CSK CSNK1A1 CSNK1D CSNK1G3 CSNK2A1 CSNK2A2 CSNK2B CSRP1 CSTB CSTF1 CTAGE4 CTBP1 CTBP2 CTNNA2 CTNNB1 CTNNBL1 CTNND1 CTNND2 CTPS1 CTPS2 CTSA CTSB CTSD CTTN CTTNBP2 CUL1 CUL2 CUL3 CUL4B CUL5 CUTA CXADR CYB5A CYB5B CYB5R1 CYB5R3 CYC1 CYCS CYFIP2 CYP51A1 CYRIB CYTH2 DAAM1 DAD1 DAP3 DARS1 DARS2 DAZAP1 DBI DBN1 DBNL DBT DCAKD DCLK1 DCLK2 DCTN1 DCTN2 DCTN3 DCTN4 DCTN5 DCTN6 DCUN1D1 DCUN1D3 DCX DCXR DDAH1 DDAH2 DDB1 DDOST DDRGK1 DDT DDX1 DDX17 DDX19A DDX24 DDX39B DDX3X DDX42 DDX5 DDX6 DECR1 DENR DERL1 DFFA DGKI DGLUCY DGUOK DHCR24 DHCR7 DHRS13 DHRS7 DHTKD1 DHX15 DHX29 DHX30 DHX36 DHX9 DIABLO DIAPH1 DIP2B DIRAS1 DIRAS2 DKC1 DLAT DLD DLG1 DLGAP4 DLST DMAC2L DMTN DNAJA1 DNAJA2 DNAJB1 DNAJB11 DNAJB2 DNAJB6 DNAJC10 DNAJC11 DNAJC13 DNAJC5 DNAJC6 DNAJC7 DNM1 DNM1L DNM2 DNM3 DOCK3 DOCK4 DPM1 DPP3 DPYS DPYSL2 DPYSL3 DPYSL4 DPYSL5 DRG1 DSTN DTNA DUSP3 DUT DYNC1H1 DYNC1I1 DYNC1I2 DYNC1LI1 DYNC1LI2 DYNLL2 DYNLRB1 DYNLT1 ECH1 ECHDC1 ECHS1 ECI1 ECPAS EDC4 EDIL3 EEA1 EEF1A2 EEF1B2 EEF1D EEF1E1 EEF1G EEF2 EEFSEC EFNB2 EFNB3 EFR3B EFTUD2 EHD1 EHD3 EHD4 EIF1 EIF2A EIF2AK2 EIF2B3 EIF2B4 EIF2B5 EIF2S2 EIF2S3 EIF3A EIF3C EIF3D EIF3E EIF3F EIF3G EIF3H EIF3I EIF3J EIF3K EIF3L EIF3M EIF4A1 EIF4A2 EIF4A3 EIF4E EIF4G1 EIF4G2 EIF4H EIF5 EIF5A EIF5B EIPR1 ELAVL1 ELAVL2 ELAVL3 ELAVL4 ELMOD2 ELOB ELOC EMC1 EMC2 EMC7 EMD EML1 EML4 ENAH ENDOD1 ENO1 ENO2 ENPP4 EPB41 EPB41L1 EPB41L3 EPHA5 EPHB2 EPHX1 EPM2AIP1 EPN1 EPS15L1 ERC1 ERGIC1 ERH ERLIN2 ERO1A ERP29 ERP44 ESYT1 ESYT2 ETF1 ETFA ETFB ETFDH ETHE1 EVL EWSR1 EXD2 EXOC1 EXOC2 EXOC3 EXOC4 EXOC5 EXOC6B EXOC7 EXOC8 EXOG EZR FABP3 FABP5 FAF1 FAF2 FAH FAHD1 FAHD2A FAM162A FAM169A FAM171A1 FAM171A2 FAM177A1 FAM3C FARP1 FARSA FARSB FASN FASTKD4 FASTKD5 FBL FBLL1 FDFT1 FDPS FERMT2 FGF13 FGF2 FH FHL1 FIBP FIS1 FKBP1A FKBP2 FKBP3 FKBP4 FKBP8 FKBP9 FLAD1 FLII FLNA FLNC FLOT1 FLOT2 FMNL2 FMR1 FN3K FNBP1L FNTA FNTB FSCN1 FSD1 FSD1L FTH1 FUBP1 FUCA1 FUNDC2 FUS FXR1 FXYD6 FXYD7 FYN FYTTD1 G3BP1 G3BP2 G6PD GAA GABARAPL2 GABRA3 GALC GALNT1 GALNT13 GALNT2 GANAB GAP43 GAPDH GAPVD1 GARS1 GART GATB GATD1 GATD3 GBA1 GBE1 GCDH GCN1 GDAP1 GDAP1L1 GDE1 GDI1 GDI2 GDPD1 GET4 GFAP GFM1 GFPT1 GFUS GGH GGT7 GHITM GIT1 GIT2 GLB1 GLG1 GLIPR2 GLO1 GLOD4 GLRX GLRX3 GLS GLUD1 GLYR1 GMFB GMPS GNA11 GNA13 GNA14 GNAI1 GNAI2 GNAI3 GNAO1 GNAQ GNAS GNAZ GNB1 GNB2 GNL1 GNL2 GNPDA1 GNS GOLGA2 GOLM1 GOLM2 GOLT1B GOPC GOT1 GOT2 GPC1 GPC2 GPD1L GPD2 GPHN GPI GPM6A GPM6B GPRIN1 GPS1 GPSM1 GPSM2 GPX1 GRAMD1A GRB2 GRHPR GRIP1 GRIPAP1 GRK2 GRPEL1 GRSF1 GSDME GSK3A GSK3B GSPT1 GSR GSS GSTA4 GSTM2 GSTM3 GSTO1 GSTP1 GTF2I GUK1 GYS1 H1-2 H1-4 H1-5 H2BC15 H3-3B H3-7 H4C5 HABP4 HACD3 HACL2 HADH HADHB HAGH HARS1 HARS2 HAX1 HBA2 HBS1L HDAC2 HDAC6 HDGFL2 HDHD2 HDHD5 HDLBP HEBP2 HERC4 HEXA HEXB HGS HIBADH HIBCH HID1 HINT1 HINT3 HIP1 HK1 HLA-B HLA-C HLA-G HM13 HMGB1 HMGB3 HMGCS1 HMOX2 HNRNPA0 HNRNPA1 HNRNPA2B1 HNRNPA3 HNRNPAB HNRNPC HNRNPD HNRNPDL HNRNPF HNRNPH1 HNRNPH2 HNRNPH3 HNRNPK HNRNPL HNRNPLL HNRNPM HNRNPR HNRNPU HNRNPUL1 HNRNPUL2 HP1BP3 HPCAL1 HPRT1 HRAS HSD17B10 HSD17B12 HSD17B4 HSD17B7 HSDL1 HSP90AA1 HSP90AB1 HSP90B1 HSPA12A HSPA12B HSPA13 HSPA1B HSPA4 HSPA4L HSPA5 HSPA6 HSPA8 HSPA9 HSPBP1 HSPD1 HSPE1 HSPH1 HTRA2 HUWE1 HYOU1 IAH1 IARS1 IARS2 IDH1 IDH2 IDH3A IDH3B IDI1 IDS IFT27 IGF2BP1 IGF2BP2 IGF2BP3 IGLON5 IGSF3 ILF2 ILF3 IMMT IMPA1 IMPDH2 INA INPP1 INPP4A INPP5A INPP5F IPO5 IPO7 IPO9 IQSEC1 IRAK2 IRGQ ISCA2 ISLR2 ISOC1 ISOC2 IST1 ISYNA1 ITFG1 ITGA3 ITGA6 ITGA7 ITGAV ITGB1 ITM2C ITPA IVD JAKMIP3 JPT1 JUP KARS1 KATNAL1 KATNAL2 KATNB1 KBTBD11 KCND2 KCNMA1 KCTD12 KDSR KHDRBS1 KHDRBS3 KHSRP KIAA1549 KIDINS220 KIF1A KIF20B KIF21A KIF21B KIF2A KIF3A KIF3B KIF5A KIF5B KIF5C KIFAP3 KLC1 KLC2 KPNA1 KPNA2 KPNA3 KPNA4 KPNB1 KRAS KRT18 KTN1 KYAT3 L1CAM L2HGDH LACTB LAMB1 LAMC1 LAMP1 LAMP2 LAMTOR1 LAMTOR3 LANCL1 LANCL2 LAP3 LARP1 LARS1 LARS2 LASP1 LBR LCMT1 LDAH LDHA LDHB LETM1 LGALS3BP LGALSL LGMN LIN28B LIN7A LIN7C LINGO1 LMAN1 LMAN2 LMNA LMNB1 LMNB2 LNPEP LNPK LOC102724594 LONP1 LPCAT1 LPCAT4 LPGAT1 LRP1 LRP8 LRPAP1 LRPPRC LRRC40 LRRC47 LRRC4B LRRC57 LRRC59 LRRC8A LRRFIP1 LRSAM1 LSAMP LSM12 LSM14A LSM2 LSM3 LSM8 LSS LTA4H LYPLA1 LYPLA2 LYPLAL1 M6PR MACF1 MAGED2 MAGI1 MAIP1 MANF MAP1A MAP1B MAP1LC3A MAP1LC3B MAP1S MAP2 MAP2K2 MAP2K4 MAP4 MAP4K4 MAP6 MAP7D1 MAPK1 MAPK10 MAPK3 MAPK8 MAPK8IP3 MAPRE1 MAPRE2 MAPRE3 MAPT MARCKS MARCKSL1 MARK1 MARK2 MARK3 MARS2 MAT2A MATR3 MAVS MBLAC2 MCAM MCCC1 MCCC2 MCTS1 MCU MDH1 MDH2 ME1 ME2 ME3 MEAK7 MECP2 MECR MFF MFGE8 MFN2 MGST3 MIA3 MICAL1 MIEN1 MIF MINPP1 MKRN3 MLEC MLYCD MMAB MMS19 MMUT MOB1A MOGS MOSPD2 MPC2 MPP1 MPP2 MPST MPZL1 MRAS MRPL1 MRPL11 MRPL13 MRPL15 MRPL18 MRPL2 MRPL21 MRPL22 MRPL24 MRPL28 MRPL3 MRPL38 MRPL39 MRPL4 MRPL43 MRPL44 MRPL45 MRPL46 MRPL49 MRPL50 MRPL58 MRPL9 MRPS10 MRPS11 MRPS15 MRPS16 MRPS18A MRPS2 MRPS22 MRPS23 MRPS25 MRPS27 MRPS31 MRPS33 MRPS34 MRPS35 MRPS5 MRPS7 MRPS9 MSN MT-ATP6 MT-CO2 MTA2 MTCH2 MTCL3 MTDH MTFR1L MTHFD1 MTHFD1L MTMR2 MTMR9 MTX1 MTX2 MVD MVK MVP MYADM MYDGF MYEF2 MYH10 MYH14 MYH9 MYL12A MYL6 MYO18A MYO1B MYO1C MYO5A MYO6 NAA15 NACA NACAD NADK2 NAGK NAGLU NAMPT NANS NAP1L1 NAP1L4 NAPA NAPB NAPG NARS1 NASP NAV1 NAXD NAXE NCALD NCAM1 NCAM2 NCBP1 NCDN NCK2 NCKAP1 NCLN NCOA2 NCOA5 NCS1 NCSTN NDEL1 NDRG3 NDRG4 NDUFA10 NDUFA12 NDUFA13 NDUFA5 NDUFA8 NDUFA9 NDUFAF3 NDUFAF4 NDUFB10 NDUFB11 NDUFB3 NDUFB4 NDUFB8 NDUFC2 NDUFS1 NDUFS2 NDUFS3 NDUFS4 NDUFS5 NDUFS7 NDUFS8 NDUFV1 NDUFV2 NECAB2 NECAP1 NECTIN1 NECTIN2 NEDD4L NEFH NEFL NEFM NEGR1 NEMF NEO1 NES NEUROG2 NFASC NIPSNAP1 NIPSNAP2 NIPSNAP3A NISCH NIT1 NLGN2 NLGN3 NLGN4X NLN NME1 NME3 NMT1 NMT2 NNT NOLC1 NOMO3 NONO NOP56 NOP58 NOVA1 NOVA2 NPEPPS NPLOC4 NPM1 NPTN NPTX2 NRAS NRBP1 NRCAM NRDC NRP1 NRXN1 NRXN2 NSDHL NSF NSFL1C NT5C2 NT5DC2 NT5DC3 NUB1 NUBP2 NUBPL NUCB1 NUCLEOLIN NUDC NUDT16L1 NUDT2 NUDT21 NUDT5 NUMBL NUP155 NUP205 NUP54 NUP62 NUP93 NUTF2 NXF1 NXN OAT OCIAD1 OCIAD2 OCRL OFD1 OGA OGDH OGT OLA1 ONECUT3 OPA1 OPTN ORMDL1 OSBP OSBPL5 OSBPL8 OSBPL9 OSTF1 OTUB1 OXA1L OXCT1 OXSR1 P2RX3 P4HB PA2G4 PABPC1 PABPC4 PABPN1 PACS1 PACS2 PACSIN2 PAFAH1B1 PAFAH1B2 PAFAH1B3 PAICS PAIP1 PAK1 PAK2 PAK3 PALM PALM2AKAP2 PALM3 PANK4 PANX1 PAPSS1 PARK7 PARP1 PBDC1 PBRM1 PC PCBP1 PCBP2 PCCA PCCB PCDH1 PCDHA4 PCDHB2 PCDHGB6 PCK2 PCLO PCMT1 PCSK1 PCYOX1 PCYOX1L PCYT2 PDAP1 PDCD10 PDCD6 PDCD6IP PDE12 PDE2A PDE6D PDHA1 PDHB PDHX PDIA3 PDIA4 PDIA6 PDK1 PDK3 PDP1 PDPR PDXK PDXP PEA15 PEBP1 PEF1 PEPD PEX11B PEX16 PFAS PFDN1 PFDN2 PFDN4 PFDN5 PFKL PFKM PFKP PFN1 PFN2 PGAM1 PGAM5 PGAP1 PGD PGK1 PGLS PGM1 PGM2L1 PGM3 PGP PGRMC1 PGRMC2 PGS1 PHACTR4 PHB1 PHB2 PHGDH PHPT1 PHYHIPL PI4K2A PI4KA PICALM PICK1 PIGS PIGT PIK3R1 PIN1 PIP4K2B PIP4P1 PIP4P2 PIP5K1C PITHD1 PITPNA PITPNB PITPNC1 PITPNM1 PITPNM2 PKM PLA2G15 PLAA PLBD2 PLCB1 PLCG1 PLD3 PLEC PLEKHA5 PLEKHH3 PLGRKT PLOD3 PLPBP PLPPR1 PLPPR3 PLXNA1 PLXNA4 PLXNB1 PMPCA PMPCB PMVK PNN PNP PNPLA8 PNPT1 PODXL2 POGLUT1 POLDIP2 POLR2E POR PPA1 PPA2 PPAT PPCS PPFIA1 PPFIA2 PPFIA3 PPIA PPIB PPID PPIH PPIL1 PPIP5K2 PPM1A PPM1E PPM1F PPM1G PPME1 PPOX PPP1CA PPP1CB PPP1CC PPP1R12A PPP1R18 PPP1R2 PPP1R7 PPP1R9B PPP2CA PPP2R1A PPP2R2A PPP2R2D PPP2R5B PPP2R5C PPP2R5D PPP2R5E PPP3CA PPP3CB PPP3CC PPP3R1 PPP4C PPP5C PPP6C PPP6R1 PPP6R3 PPT1 PPT2 PRAF2 PRCP PRDX1 PRDX2 PRDX3 PRDX4 PRDX5 PRDX6 PREP PREPL PRKAA1 PRKACA PRKACB PRKAG1 PRKAR1A PRKAR2A PRKAR2B PRKCE PRKCI PRKCSH PRKD1 PRKDC PRKRA PRMT1 PRMT2 PRMT5 PRNP PROS1 PRPF19 PRPF31 PRPF6 PRPF8 PRPH PRPS1 PRPSAP2 PRR14 PRR36 PRRT2 PRUNE1 PRXL2A PSAP PSAT1 PSEN1 PSIP1 PSMA1 PSMA2 PSMA3 PSMA4 PSMA5 PSMA6 PSMA7 PSMB1 PSMB2 PSMB3 PSMB4 PSMB5 PSMB6 PSMB7 PSMC1 PSMC2 PSMC3 PSMC4 PSMC5 PSMC6 PSMD1 PSMD11 PSMD12 PSMD13 PSMD14 PSMD2 PSMD3 PSMD4 PSMD5 PSMD6 PSMD7 PSMD8 PSMD9 PSME1 PSME2 PSME3 PSMF1 PSPC1 PTBP1 PTBP2 PTCD3 PTDSS1 PTGES2 PTGES3 PTGFRN PTK2 PTK7 PTP4A2 PTPA PTPMT1 PTPN1 PTPN11 PTPN9 PTPRE PTPRG PTPRS PUF60 PURA PUS1 PVR PYCR1 PYCR2 PYGB QDPR QKI RAB10 RAB11B RAB11FIP2 RAB12 RAB14 RAB18 RAB1A RAB1B RAB21 RAB23 RAB2A RAB2B RAB31 RAB33B RAB35 RAB39B RAB3A RAB3B RAB3C RAB3D RAB3GAP1 RAB3GAP2 RAB4A RAB4B RAB5A RAB5B RAB5C RAB6A RAB6B RAB7A RAB8A RAB8B RAB9B RABEP1 RABGAP1 RABL6 RAC1 RAC3 RACK1 RAD23A RAD23B RAE1 RALA RALB RALGAPA1 RALGAPB RALY RAN RANBP1 RANBP6 RANGAP1 RAP1A RAP1B RAP1GDS1 RAP2A RAP2B RAP2C RARS1 RBBP4 RBFOX2 RBM14 RBM17 RBM25 RBM39 RBM4 RBM8A RBMX RBMXL1 RBP1 RBX1 RCC2 RCN1 RCN2 RDH11 RDH14 RDX REEP1 REEP5 REEP6 RELCH REPS1 RGS7 RHEB RHOA RHOB RHOC RHOT1 RHOT2 RIC8A RMDN1 RMDN3 RMND1 RNH1 RNMT RNPS1 RO60 ROBO1 ROGDI RPL10 RPL10A RPL11 RPL12 RPL13 RPL13A RPL14 RPL15 RPL17 RPL18 RPL18A RPL19 RPL21 RPL22 RPL23 RPL23A RPL24 RPL26 RPL27 RPL27A RPL28 RPL29 RPL3 RPL30 RPL31 RPL32 RPL34 RPL35 RPL35A RPL36 RPL4 RPL5 RPL6 RPL7 RPL7A RPL8 RPLP0 RPLP2 RPN1 RPN2 RPS10 RPS11 RPS12 RPS13 RPS14 RPS15A RPS16 RPS18 RPS19 RPS2 RPS20 RPS21 RPS23 RPS24 RPS25 RPS26 RPS28 RPS3 RPS3A RPS4X RPS5 RPS6 RPS7 RPS8 RPS9 RPSA RRAGA RRAGC RRAS2 RRM1 RSL1D1 RTCA RTCB RTN1 RTN3 RTN4 RTN4RL2 RTRAF RUFY2 RUFY3 RUNDC3A RUNDC3B RUVBL1 RUVBL2 S100A10 SACM1L SAFB SAMM50 SAR1A SARM1 SARNP SARS1 SARS2 SBDS SBF1 SCAF1 SCAMP1 SCAMP3 SCAMP5 SCARB2 SCCPDH SCD SCFD1 SCFD2 SCG2 SCG3 SCN3B SCN9A SCO1 SCO2 SCP2 SCPEP1 SCRN1 SCYL2 SDC3 SDCBP SDF4 SDHA SDHB SEC11A SEC11C SEC13 SEC22B SEC23A SEC23IP SEC24A SEC24C SEC31A SEC61A1 SEC61B SEC62 SEC63 SEH1L SEL1L SEMA3E SEPTIN11 SEPTIN2 SEPTIN3 SEPTIN5 SEPTIN6 SEPTIN7 SEPTIN9 SERINC1 SERPINB9 SERPINE2 SERPINH1 SERPINI1 SESTD1 SET SF1 SF3A1 SF3A2 SF3A3 SF3B1 SF3B2 SF3B3 SF3B4 SFN SFPQ SFXN1 SFXN3 SGIP1 SGPL1 SGSH SGTA SGTB SH3BGRL SH3BGRL2 SH3BGRL3 SH3GL1 SH3GLB1 SH3GLB2 SH3PXD2B SHMT2 SHOC2 SHTN1 SIAE SIGMAR1 SIRT2 SKIC3 SKIC8 SKP1 SLC12A2 SLC16A1 SLC17A6 SLC18A3 SLC1A4 SLC25A1 SLC25A11 SLC25A12 SLC25A13 SLC25A14 SLC25A20 SLC25A22 SLC25A24 SLC25A3 SLC25A4 SLC25A5 SLC25A6 SLC27A4 SLC2A1 SLC2A3 SLC30A9 SLC39A10 SLC39A6 SLC3A2 SLC44A2 SLC7A5 SLC9A1 SLIRP SMAD1 SMAP1 SMAP2 SMARCA4 SMARCA5 SMARCB1 SMARCC2 SMCHD1 SMPD3 SMS SMU1 SNAP25 SNAP29 SNAP91 SNCA SNCB SNCG SND1 SNF8 SNPH SNRNP200 SNRNP40 SNRNP70 SNRPA SNRPA1 SNRPB2 SNRPD1 SNRPD3 SNRPE SNU13 SNW1 SNX1 SNX12 SNX17 SNX18 SNX2 SNX27 SNX3 SNX30 SNX4 SNX5 SNX6 SNX9 SOD1 SOD2 SORD SPAST SPCS1 SPCS2 SPCS3 SPECC1L SPG7 SPOCK1 SPR SPRYD4 SPRYD7 SPTAN1 SPTBN1 SPTBN2 SQLE SRC SRCAP SRCIN1 SRGAP2 SRI SRM SRP14 SRP19 SRP54 SRP68 SRP72 SRP9 SRPK2 SRPRA SRPRB SRRM2 SRSF1 SRSF10 SRSF2 SRSF3 SRSF5 SRSF6 SRSF7 SSB SSBP1 SSR1 SSR3 SSR4 SSRP1 ST13 STAM STAM2 STAT1 STAU1 STIM1 STIP1 STK24 STMN1 STMN2 STOML2 STRAP STRIP1 STRN3 STRN4 STT3A STT3B STUB1 STX12 STX1A STX1B STX7 STX8 STXBP1 SUB1 SUCLA2 SUCLG1 SUGP2 SUGT1 SULT4A1 SUMO1 SUMO3 SUOX SUPT16H SURF1 SURF4 SV2A SYN1 SYN2 SYN3 SYNCRIP SYNGR1 SYNGR3 SYNJ1 SYNJ2BP SYNM SYP SYT1 SYT2 SYT5 SYT7 TACO1 TAF13 TAGLN2 TAGLN3 TALDO1 TAMM41 TAOK1 TARBP2 TARDBP TARS1 TBC1D10B TBC1D13 TBC1D17 TBC1D24 TBC1D9B TBCA TBCB TBCC TBCD TBL2 TCAF1 TCERG1 TCHH TCHP TCP1 TDRKH TECR TES TEX10 TF TFAM TFB1M TFG TFRC THNSL1 THOP1 THRAP3 THY1 TIAL1 TIMCC TIMM22 TIMM23 TIMM44 TIMM50 TIMMDC1 TIPRL TKT TLN2 TM7SF2 TM9SF2 TM9SF4 TMCO1 TMED10 TMED2 TMED4 TMED5 TMED8 TMED9 TMEM11 TMEM126A TMEM132A TMEM132E TMEM169 TMEM33 TMEM35A TMEM43 TMEM65 TMEM70 TMEM9 TMEM97 TMOD2 TMPO TMX1 TMX2 TMX3 TMX4 TNC TNFRSF10B TNIK TNPO1 TNPO2 TNPO3 TOLLIP TOM1 TOM1L2 TOMM22 TOMM40 TOMM40L TOMM70 TOP1 TOP2B TOR1AIP1 TP53BP1 TP53I11 TP53I3 TPD52 TPD52L2 TPI1 TPM1 TPM3 TPM4 TPP2 TPPP TPT1 TRA2A TRA2B TRAP1 TRAPPC1 TRAPPC3 TRAPPC4 TRAPPC6B TRIM2 TRIM28 TRIM3 TRIM36 TRIM4 TRIM46 TRIM6 TRIO TRIP12 TRMT10C TRNT1 TRUB1 TSC22D1 TSFM TSG101 TSLIG3A TSLIG3B TSN TST TTC1 TTC19 TTC9 TTLL12 TUBA1A TUBA1B TUBA4A TUBB TUBB2A TUBB2B TUBB3 TUBB4A TUBB4B TUBB6 TUFM TUSC3 TWF1 TWF2 TXN TXNDC12 TXNDC17 TXNDC5 TXNDC9 TXNL1 TXNRD1 U2AF2 UBA1 UBA5 UBA6 UBAP2L UBB UBE2K UBE2M UBE2N UBE2O UBE2V2 UBE3A UBFD1 UBQLN1 UBQLN2 UBR4 UCHL1 UCHL5 UFC1 UFD1 UFL1 UGDH UGGT1 UGP2 UMPS UPF1 UQCRC1 UQCRC2 UQCRFS1 UQCRQ USO1 USP11 USP14 USP15 USP46 USP47 USP5 USP7 USP9X UTS2 VAC14 VAMP2 VANGL2 VAPA VAPB VARS1 VAT1 VAT1L VBP1 VCL VCP VDAC1 VDAC2 VDAC3 VEZT VGF VIM VIPAS39 VKORC1L1 VPS13C VPS16 VPS18 VPS26A VPS26B VPS28 VPS29 VPS33A VPS33B VPS35 VPS36 VPS45 VPS4A VPS51 VPS53 VTA1 VTI1B VWA5A WARS1 WASF1 WASHC2A WASHC4 WASHC5 WASL WBP11 WBP2 WDFY1 WDR1 WDR18 WDR37 WDR44 WDR47 WDR7 WDR77 XKR4 XPNPEP1 XPO1 XPOT XRCC5 XRCC6 YARS1 YARS2 YBX1 YES1 YIF1B YKT6 YTHDF2 YWHAB YWHAE YWHAG YWHAH YWHAQ YWHAZ ZC2HC1A ZC3HAV1 ZCCHC3 ZMPSTE24 ZNF207 ZNF512 ZPR1
Column: media-2.xlsx-20220406_D15D42Neuro_pantherGen-Mapped_Ids

Paper: PMC11418931 (part 3 of 4)
